Gene lists read by software from the paper's tables and supplementary files (Rummagene). Names were converted to human gene symbols, whatever the organism studied; row order is not kept.

Genes (14): ACTB ALYREF ATIC CRMP1 CTNNB1 ENTPD1 FYN H2AX ITGAV ITGB3 MTHFD1 NPM1 POLR2E SMC1A
Column: oncotarget-08-44141.nxml--Protein_1
Caption: qPCR was performed using a Roche LightCycler 480 platform. The total reaction volume was **5**  Primers for the genes of interestNUCLACTBVIMNAP1L1TUFMDPYSL2CRMP1ALYREFTRIM28

Genes (14): ALYREF ATIC CTNNB1 DPYSL2 ENTPD1 FYN H2AX ITGAV ITGB3 NPM1 POLR2E SMC1A TRIM28 VIM
Column: oncotarget-08-44141.nxml--Protein_2
Caption: qPCR was performed using a Roche LightCycler 480 platform. The total reaction volume was **5**  Primers for the genes of interestNUCLACTBVIMNAP1L1TUFMDPYSL2CRMP1ALYREFTRIM28

Genes (6): ALYREF CRMP1 DPYSL2 NAP1L1 TUFM VIM
Column: oncotarget-08-44141.nxml--Antigen
Caption: qPCR was performed using a Roche LightCycler 480 platform. The total reaction volume was **5**  Primers for the genes of interestNUCLACTBVIMNAP1L1TUFMDPYSL2CRMP1ALYREFTRIM28

Genes (8): ACTB ALYREF CRMP1 DPYSL2 NAP1L1 TRIM28 TUFM VIM
Column: oncotarget-08-44141.nxml--Gene
Caption: qPCR was performed using a Roche LightCycler 480 platform. The total reaction volume was **5**  Primers for the genes of interestNUCLACTBVIMNAP1L1TUFMDPYSL2CRMP1ALYREFTRIM28

Paper: PMC5546469
